Paper: PMC3239236
Source: Rummagene, which extracts columns of genes from supplementary tables. Genes are given as human symbols even where the study used another organism, and not in the table's order.

Column: gm277.nxml--Protein
Caption: a single gene mutation has also been called maturity-onset diabetes of the young (MODY) [**1**]  Some forms of monogenic or maturity-onset diabetes of the youngHNF4AGlucokinaseHNF1APDX1HNF1BNeuroD1KCNJ11, ABCC8, neurogenin 3ABCC8
Genes (5): HNF1A, ABCC8, HNF1B, PDX1, HNF4A
